Source: Rummagene, which extracts columns of genes from supplementary tables. Genes are given as human symbols even where the study used another organism, and not in the table's order.

Genes (10): CNR1, GRIN2A, GRIN1, GRIK5, GRIA2, GRIN2B, GRIK2, GRIA1, GRIA3, DLG4
Column: mmc1.docx-0-Protein
Caption: Multimedia component 1

Genes (5): GRIN2A, GRIA2, GRIA1, GRIA3, GRIK2
Column: mmc1.docx-1-Hippocampus_1
Caption: Multimedia component 1

Genes (7): GRIA1, GRIN1, GRIA3, GRIN2A, GRIN2B, GRIK5, GRIA2
Column: mmc1.docx-2-Temporal_lobe_1
Caption: Multimedia component 1

Paper: PMC6892273
